Paper: PMC9135575
Source: Rummagene, which extracts columns of genes from supplementary tables. Genes are given as human symbols even where the study used another organism, and not in the table's order.

Column: 41431_2022_Article_1121.nxml--Genes
Caption: multiple GWASs have successfully identified various genome-wide significant loci associated with clinical phenotypes of COVID-**1**  GWAS loci in COVID-19EFNA4TRIM46THBS3BCL11AZBTB11, RPL24, CEP97, NXPE3PLSCR1SLC6A20LZTLF1SLC6A20, LZTFL1, FYCO1, CXCR6, XCR1, and CCR9.ACSL6IRF1-AS1FOXP4HLA-GNOTCH4HLA-DQA1LINC01276TMEM65ABOELF5IFNA10OAS1–OAS3FBRSL1ATP11ARGMASLC22A31ARHGAP27, PLEKHM1, LINC02210-CRHR1, CRHR1, SPPL2C, MAPT, STH, KANSL1, LRRC37A, ARL17B, LRRC37A2, ARL17A, NSF, WNT3–KAT7, TAC4TYK2ICAM1, ICAM4, ICAM5, ZGLP1, FDX2, RAVER1, ICAM3, TYK2ZGLP1DPP9FUT2PLEKHA4, PPP1R15A, TULP2, NUCB1IFNAR2IL10RBLINC00649
Genes (25): ELF5 RGMA SLC6A20 PLSCR1 IFNAR2 IL10RB FUT2 TYK2 ABO TRIM46 ATP11A SLC22A31 THBS3 ZGLP1 BCL11A TMEM65 FBRSL1 EFNA4 HLA-G IFNA10 NOTCH4 DPP9 ACSL6 FOXP4 HLA-DQA1
